Paper: PMC3652588
Gene lists read by software from the paper's tables and supplementary files (Rummagene). Names were converted to human gene symbols, whatever the organism studied; row order is not kept.

Column: v1.xml-Table_1-Symbol
Genes (20): SMAD2, RUNX2, BMP1, BMPR2, TGFBR1, PTEN, RUNX1, BMPR1A, SMAD3, SMAD7, BMP2, RUNX3, GDF10, TGFB1, NFKB1, BMPR1B, MTOR, EIF4E, MAPK1, EIF4EBP3
